Paper: PMC4176291
Source: Rummagene, which extracts columns of genes from supplementary tables. Genes are given as human symbols even where the study used another organism, and not in the table's order.

Column: 1757-2215-6-75-S2.xls-Positively_correlated_with_LSD1-Gene
Caption: = 573 ovarian serous cystadenocarcinoma (OV) samples were downloaded from the TCGA website (datasets UNC_AgilentG450**2**)  Additional file 2: Table S2List of differentially expressed genes in high and low LSD1-expressing tumors in the TCGA cohort. Criteria for selection: fold-change >1.5 or <1/1.5, Delta = 3, FDR < 3e-05, and expression correlation with LSD1 in at least 50% tumors  Click here for file
Genes (232): ACVR2A ADGRL3 AKR1B1 AKR7A2 ALDH4A1 ALPL ANAPC7 APPL2 ARG2 ARHGEF19 ARL9 ASAP3 AUNIP BLMH C1orf174 CABYR CACHD1 CAD CAMTA1 CAND1 CAPZB CASP9 CATSPERT CCDC181 CCDC77 CCNE1 CDCA7L CDH18 CDK11A CDK2 CDKN1C CENPF CENPH CEP85 CERS4 CHST10 CLCN4 CLCN6 CLDN6 CLIP3 CLSTN3 CLUL1 COL4A6 COL9A2 CPNE1 CPOX CPT1C CRISPLD1 CRY1 CSRP2 DACH1 DBN1 DDI2 DDOST DENR DNA2 DNAJC11 DNAJC16 DNAJC8 DSC2 E2F6 EHHADH EID3 EIF2B1 EIF4G3 EMC1 ENO1 EPB41L5 EPHB2 ERCC6L EXOSC10 FAM227B FBH1 FBXO2 FIGN FKBP1B FSCN1 FUS FXYD1 GABARAPL1 GNB1 GPATCH3 GPR137C GTF2A1L HDAC1 HFM1 HMGA2 HMGCL HNRNPA2B1 HNRNPD HNRNPM HOOK2 HP1BP3 HSDL1 HSF2 HSPG2 IFT52 KCNJ12 KCNMB2 KDM2B KIF1A KIF3C KLHL23 KPNA5 LDHC LGSN LOXL3 LRRC47 LRRN1 LTBP1 LUZP1 LYPLA2 MAGED1 MARCKSL1 MEST MFAP2 MMP23B MTFR1L MTOR MUL1 MYBL2 NBPF1 NDRG4 NECAB1 NECAP2 NEK2 NFRKB NLGN1 NOC2L NT5DC2 NTF3 NUDC NUDT15 NUP98 NXPE3 ODC1 OPN3 PABPC4 PACC1 PALD1 PBX2 PCBP2 PDIK1L PEX5 PGD PHF10 PHF13 PIMREG PINK1 PITHD1 PKIA PKIG PLCG1 PLEKHG4 PLIN2 PNRC2 PODXL2 PPP1R8 PPP5C PRKAB1 PRTFDC1 PRUNE1 PTH2R PTPRU RAD51AP1 RBM23 RCC2 RHCE RIC8B RNF146 RNFT2 RPA2 RTL5 SACK1D SALL2 SAMD11 SARS2 SKIDA1 SLC25A33 SLC39A10 SMARCA4 SMPDL3B SNRNP40 SNX17 SPAG5 SPAST SPATS2 SPMIP5 SRSF12 STMN1 SYF2 SYT11 TAMALIN TBCCD1 TDRD5 TEAD2 TFDP2 TGIF2 THBS4 TIMELESS TMEFF1 TMEM108 TMEM45A TNPO3 TOMM34 TOP2A TP53BP2 TP53TG3 TRAM1L1 TRMT5 TUBA1A UBE2J2 UBE4B UCHL1 USP48 WASF2 WDR35 WEE1 WNT11 WRAP73 WSB2 XRN2 ZNF146 ZNF2 ZNF20 ZNF428 ZNF436 ZNF512 ZNF570 ZNF684 ZNF711 ZNF875

Column: 1757-2215-6-75-S2.xls-Negatively_correlated_with_LSD1-Gene
Genes (205): A4GALT ABCC3 ABI3 ACSL5 ADAMTSL3 ANKRD22 ANXA1 APBB1IP APOC1 APOL3 APOL6 ARHGAP26 ARHGAP9 ASPHD1 AVP B3GALT4 BATF BATF2 BHLHE23 BIRC3 C2CD2L CAMK2N2 CARD6 CASKIN1 CASP4 CBR3 CCL2 CCL5 CD2 CD58 CD69 CD82 CD86 CEACAM6 CIITA CLEC2B COMTD1 COP1 COX6C COXFA4L3 CSTA CXCL1 CXCR3 DESI1 DPYD DUSP10 EDN1 EGLN3 ELL3 EVA1C EVI2A EVI2B FBP1 FCGR2A FHOD3 FYB1 GABRE GALR3 GIMAP7 GJB1 GLIPR2 GMFG GNG12 GNLY GPR153 GPR18 GPR84 GPSM3 GRAMD2B GRIN2D H1-4 H2AC12 H2AC14 H2AC17 H2BC5 H4C12 HLA-C HLA-DOA HLA-DQB1 HLA-F HPRT1 HRH1 IFITM5 IL15 IL1B IL7R INKA1 IRF1 ITGB2 JAML KAT2B KCNJ2 KCTD12 KLRC2 LDLRAD4 LEPROT LGALS1 LGALS3 LILRB2 LPAR6 LRG1 LTB LY86 LY96 MAP3K5 MDFIC MEF2C MILR1 MNDA MT1E MYO5A NBEAL1 NDUFAF2 NDUFB1 NEIL1 NIBAN1 NNMT NOD2 NTN4 NUDT8 OGFRL1 OSTF1 P2RY6 PAG1 PCSK4 PDP1 PHOX2A PIGR PLEKHF2 PLEKHS1 PPP1R1B PPP1R3D PRKCI PRR15 PRRG4 PSMB10 PSME2 PTPRC PTPRE PYCARD PYDC1 RAB11FIP1 RAB27A RAB27B RAC2 RANBP17 RFTN1 RHBDL2 RHOH RNF213 RPL22L1 RPLP1 RUNX1 S100A16 S100A2 S100A4 S100A6 S100A9 SAA2 SASH3 SAT1 SCML1 SCRT2 SDF2L1 SECTM1 SERPINB1 SGMS1 SHROOM1 SLC15A3 SLC16A6 SLC1A3 SLC22A4 SLC28A3 SLC37A2 SLC40A1 SLC5A1 SORL1 SPR ST3GAL1 STING1 TASL TBC1D8 THSD4 TLR5 TMC5 TMEM154 TMEM71 TNFAIP8 TNFSF12 TTC9 TYROBP UBD UQCRB UTP23 UTS2R VDR VGLL1 VMO1 VPS13C YBEY ZDHHC24 ZHX1 ZMYND15 ZNF683 ZSCAN10
